Paper: PMC8397768
Gene lists read by software from the paper's tables and supplementary files (Rummagene). Names were converted to human gene symbols, whatever the organism studied; row order is not kept.

Column: 41419_2021_4109_MOESM5_ESM.xlsx-Sheet1-Supplementary_file_5_The_35_robust_differentially_expressed_genes_by_RRA_analysis
Caption: We identified 6686, 20079, **5**  Supplementary file 5
Genes (33): ASPN, CEL, CHGB, CLC, COL21A1, COMP, CRLF1, CXCL12, CXCR4, DGKI, DHRS9, DNER, FCGBP, FCGR3B, HLA-DQA1, HLA-DRA, IGFBP2, LBH, LDAF1, NPPB, P2RX5, POLR3D, RELN, RGS18, RPL3L, S100A12, S100A8, S100A9, SERPINE1, SERPINH1, TIMP1, TNNI1, UBE2S
